Gene lists read by software from the paper's tables and supplementary files (Rummagene). Names were converted to human gene symbols, whatever the organism studied; row order is not kept.

Genes (279): ABCA9, ABL1, ACKR2, ACP6, ADGRG3, ADORA2B, ADPRHL1, ALDH1A3, ALKBH2, AMER2, ANK2, ANO10, ANTXRL, APCDD1, APOA1, ARL10, ARRDC3, ARSH, ATOH8, ATP9A, AVPR1A, BACH1, BCL2L15, BICC1, BMF, BRINP2, BRSK2, BTN1A1, BUD31, C1QL4, C1QTNF5, C4A, CA4, CACNA2D2, CACNA2D3, CALD1, CAPN2, CASP6, CAVIN1, CCDC80, CDKL1, CDKL2, CEP295, CERS3, CHAC1, CHMP2B, CHMP4C, CHST4, CIT, CLEC3B, CLNS1A, CNGA3, CNTRL, COL22A1, COL6A3, COMMD8, CPB1, CPXM2, CRACR2A, CRYZ, CSF3R, CTSH, CUEDC1, CUZD1, CYGB, CYP1A1, CYP21A2, CYP39A1, DACH2, DDX60, DIP2C, DNAAF4, DTX2, DYNC1LI2, EFHC1, EFHC2, EOMES, EPHB1, ERICH6, EVC, EXOG, EXOSC7, EYA1, EYA4, FABP6, FAM161B, FAM43A, FAN1, FARP1, FBXO32, FGFR2, FHDC1, FNDC7, FRG1, FRMD6, FZD1, FZD4, GAL3ST2, GALC, GAP43, GASK1B, GFI1B, GJD3, GLT1D1, GMCL1, GPC4, GPHRB, GPR132, GPR137C, GPR158, GPX3, GRAP2, GRIK4, GTF2H5, GUCY1A1, GZMM, H6PD, HACD1, HAPLN1, HEATR1, HEYL, HGD, HHATL, HMOX2, HSPB1, HYAL1, IFIT5, IKZF2, IL12RB2, ITGB1, ITGB3BP, ITGB5, JDP2, JPH2, KBTBD3, KIF21A, KLHL11, KLHL27, KRT7, L3MBTL4, LECT2, LGALS1, LHFPL2, LIPA, LMCD1, LPAR4, LRRC3B, LRRC52, LRRN4, LRTM1, LSM10, MAD1L1, MARCHF2, MARCKS, MDK, MEX3A, MFSD2B, MINDY3, MOGAT1, MRPL19, MSGN1, MTMR7, MTUS1, MYO16, MYO7A, MYOCD, MYRIP, NCAPH2, NDST3, NDUFA2, NEB, NES, NFKBIZ, NHEJ1, NKX2-5, NME5, NME7, NPTX2, NSD1, NSRP1, NTMT1, NTNG2, NWD2, NXPE3, OASL, P2RY8, PAICS, PAOX, PAQR9, PARVA, PCDH7, PDLIM4, PDZD7, PEX14, PFKFB4, PHYHD1, PLCD1, PODN, POGLUT1, PPARGC1A, PRDM5, PRR5L, PTK2B, QDPR, RAB11FIP4, RAB32, RAB4A, RALGPS2, RAPGEF3, RASL11A, RCAN2, REM1, RGCC, RGS2, RHCE, RIMS1, RIOK1, RNF149, ROR2, RPE65, RRBP1, S100A9, SACM1L, SAMD15, SARM1, SEMA6D, SERPINB10, SHC2, SIAH2, SLC13A3, SLC16A12, SLC16A14, SLC25A3, SLC35D1, SLCO1A2, SP5, SQLE, SRGN, SSPN, ST3GAL3, STXBP5L, SUMF2, SUSD1, SYNC, SYNE2, SYT1, TBX6, THAP1, THEMIS, TIMMDC1, TJAP1, TMEM128, TMEM80, TMEM9, TNFSF8, TOMM6, TRIM42, TSPAN10, TSPAN32, TTC32, TTLL2, TUB, TUBB6, USP18, UTS2R, VRK1, VSTM5, WASHC5, WDR76, ZAP70, ZBTB14, ZBTB46, ZNF302, ZNF367, ZNF518A, ZNFX1, ZNRF4, ZP2, ZRANB3
Column: 12985_2020_1335_MOESM1_ESM.xlsx-Table_S1-Unnamed_2
Caption: The lists of transcript clusters which were up- or downregulated (min ± **1**)  Additional file 1 Tables S1-S7. Table S1. Complete list of genes differentially regulated in chickens from the Ross [2x] group in comparison with chickens from the corresponding control group. Table S2. Complete list of genes differentially regulated in WL [2x] chickens in comparison with chickens from the respective control group. Table S3. Complete list of genes differentially regulated in chickens from the Rosa [2x] group in comparison with chickens from the respective control group. Table S4. Complete list of genes differentially regulated in chickens from the Rosa [1x] group in comparison with chickens from the respective control group. Table S5. Differentially expressed genes present in at least two groups of immunized chickens. Table S6. List of RNA-encoding DEGs. ‘U’ and ‘D’ means that indicated sequence was recognized as up- and down-regulated, respectively. Table S7. List of DEGs connected to the neuroendocrine-immune system. ‘Imm’, ‘N’ and ‘E’ in ‘System part’ column indicate function of the gene connected to the immune, neurological and endocrinological part of neuroendocrine-immune system, respectively

Genes (31): ACTA2, ACTG2, AICDA, BORCS5, C3AR1, CFAP57, CUL5, G6PC2, GDPD2, GEM, GRM8, HLA-C, IGFBP2, IGLL5, IL1R2, LRRC4C, LTB4R, MGST2, MSC, NES, NOCT, OAT, OLFML3, PTPMT1, SLC2A9, SLC8A3, STAM2, TIFA, TIMMDC1, TMC6, USP6NL
Column: 12985_2020_1335_MOESM1_ESM.xlsx-Table_S2-Unnamed_2

Genes (105): ABHD12B, ABI3BP, ALDH3B1, ANKDD1B, APCDD1, APOA5, ARHGEF39, ART5, ASS1, ASTN2, CACNB4, CALHM6, CAPN2, CCNJL, CCR7, CCR8, CD4, CMKLR1, CMPK2, COQ6, CRACR2A, CSF3R, CTLA4, CX3CR1, DCDC2B, EEIG2, ENPP6, EPHA5, EPSTI1, FAM149A, FAM43A, FBN3, GABBR2, GLA, GPR34, GRM4, GRTP1, GSTA3, GZMM, HAPLN3, HENMT1, HK2, HLA-C, ICA1, IFI27L2, IFNLR1, IGSF3, IL5RA, JHY, KCNK12, KCNMA1, KLHL27, LACC1, LAG3, LAMA1, LGI2, LMO2, LY6E, MAD2L1BP, MARCKS, MND1, MON1A, MRPL13, MSC, MTNR1B, MX1, NDUFA1, NMNAT3, OTUD1, PLEKHS1, PPIC, PSMG4, RAB17, RAD9A, RCAN3, RGCC, RSAD2, RUFY1, S100Z, S1PR4, SDF2, SDHAF2, SFRP5, SFXN3, SGPP1, SLBP, SLC4A11, SLC66A1, SPAG9, TAFA2, TAP2, TDRD5, TLR5, TNFRSF18, TNFRSF25, TRANK1, TRIM25, TSPO2, UBASH3A, UBE3D, WWC2, XRCC5, YWHAH, ZFPM1, ZP1
Column: 12985_2020_1335_MOESM1_ESM.xlsx-Table_S3-Unnamed_2

Genes (173): A2ML1, AASDHPPT, ABCC6, ACAD11, ACOD1, ACOT13, ADGRG2, AQP8, ARID1B, ARSI, ASCL3, ASIC4, ASS1, BANF1, BDKRB2, BHLHA15, BRD8, BTBD10, CAPN3, CARD9, CCSER1, CD2, CDH11, CEP128, CFAP65, CHRNB2, CHST11, CIAO1, CIAO3, CNMD, COCH, COMTD1, CREG2, CXCR4, CYP17A1, CYP2R1, DGUOK, DIO2, DUSP11, ELFN2, ENPP6, ETNK2, F2RL3, FADS6, FAM131B, FOXM1, FRZB, FUBP3, GAL3ST4, GAMT, GDPD2, GIPC2, GJA3, GJA5, GPD1L, GPR27, GRIA2, HDAC9, HJURP, HLA-C, HMBS, HMGN1, HOXD8, HSPB1, IL17D, IL17REL, IL5, KCNA2, KCNIP4, KCNMA1, KIAA0825, KRT80, LAMC3, LAMTOR3, LAPTM4B, LRRTM3, MANBA, MCRIP2, MGLL, MSRB1, MT-ND4L, MVB12B, MXRA5, MYL4, MYOD1, NAALADL2, NDUFB4, NES, NEUROG1, NRIP3, NXPH2, OTOA, P2RY12, PAMR1, PAQR9, PCOLCE2, PDIK1L, PGCKA1, PGR, PIEZO2, PITX1, PLEKHS1, PLIN3, POPDC2, PRKAB2, PRKCH, PSD3, PTGFRN, PTPN4, PTPRZ1, PURG, RAG2, RDH14, RGN, RGS7BP, RPH3A, RPL23, RPS15, RPS21, RTN1, RXFP2, SALL1, SCYL3, SEC61G, SEMA6B, SERTAD4, SETD7, SH3D19, SHPK, SIDT2, SLC22A7, SLC24A2, SLC2A12, SLC30A5, SLC35G1, SLC38A3, SLC8A3, SMIM5, SNX20, SSPN, SSTR3, STAG1, STARD3NL, STEAP2, STRIP2, SYNC, SYNDIG1L, TACR2, TASP1, TBCD, TEKT1, TFAP2D, TGFB3, TIPIN, TMEFF1, TMEM132B, TNNT2, TPBG, TRIO, TSEN2, TSHB, UBE2G2, UBE3A, UNC5A, UTS2R, VNN1, VWA3B, WDR73, WWOX, ZC3H3, ZFAND4, ZNF407, ZNF622
Column: 12985_2020_1335_MOESM1_ESM.xlsx-Table_S4-Unnamed_2

Genes (24): APCDD1, ASS1, CAPN2, CRACR2A, CSF3R, ENPP6, FAM43A, GZMM, HLA-C, HSPB1, IGLL5, KCNMA1, KLHL27, MSC, NES, PAQR9, PLEKHS1, RGCC, SLC8A3, SSPN, SYNC, TIMMDC1, UTS2R, YWHAH
Column: 12985_2020_1335_MOESM1_ESM.xlsx-Table_S5-Unnamed_1

Genes (18): ACKR2, ALDH1A3, DDX60, EYA1, GPR158, IFIT5, LECT2, LGALS1, LRRC3B, MDK, NTMT1, OASL, RHCE, RRBP1, S100A9, SERPINB10, STXBP5L, TIMMDC1
Column: 12985_2020_Article_1335.nxml--Ross_2x
Caption: Most of the RNA-encoding DEGs (13, 10, 10 and 43 in the Ross [**2**)  TOP 15 up- and downregulated DEGs in the vaccinated groups. RNA-encoding DEGs and DEGs connected to the neuroendocrine-immune system are bolded and underlined, respectivelyGene SymbolMX1GVIN1ISG12–2MHCncRNALAMA1ZP1TSPO2LAG3ARHGEF39CCR8LYGL–GIMAP7L5IL28RAMIR1637TDRD5GRTP1MRPL13CACNB4ABI3BPVH57–1LOC107050168LACC1LOC107055505KCNK12

Genes (17): ACTA2, ACTG2, AICDA, BORCS5, GDPD2, GRM8, IGLL5, LRRC4C, MGST2, OAT, OLFML3, SLC2A9, SLC8A3, STAM2, TIFA, TMC6, USP6NL
Column: 12985_2020_Article_1335.nxml--WL_2x

Genes (16): ABI3BP, ARHGEF39, CACNB4, CCR8, GRTP1, HLA-C, IFNLR1, KCNK12, LACC1, LAG3, LAMA1, MRPL13, MX1, TDRD5, TSPO2, ZP1
Column: 12985_2020_Article_1335.nxml--Rosa_2x

Paper: PMC7206725
